Gene lists read by software from the paper's tables and supplementary files (Rummagene). Names were converted to human gene symbols, whatever the organism studied; row order is not kept.

Genes (8): C3, C2, C6, C4A, C12orf57, C9, C7, C5
Column: 41598_2024_Article_66090.nxml-Table_7-Parameter

Paper: PMC11231242
